Source: Rummagene, which extracts columns of genes from supplementary tables. Genes are given as human symbols even where the study used another organism, and not in the table's order.

Genes (6): DCAF5, FBXW8, KCMF1, TRAF7, TRIM25, UBR4
Column: 42003_2024_Article_7002.nxml-Table_1-Protein

Genes (10): ABCG5, ACOT1, ADH4, CEBPB, FBXO21, HEY2, MTSS1, NCKAP1L, SULT1B1, TRIOBP
Column: 42003_2024_7002_MOESM1_ESM.pdf-7-Unnamed_0

Paper: PMC11461874
